Source: Rummagene, which extracts columns of genes from supplementary tables. Genes are given as human symbols even where the study used another organism, and not in the table's order.

Genes (404): ACLY ACTA1 ACTB ACTBL2 ACTG1 ACTN1 ACTN2 ACTN4 ACTR2 AHCY AHSG ALB ALDH2 ALDH9A1 ALDOA ALDOC ANXA1 ANXA2 ANXA5 APCS APOA1 APOB APOC3 APOE ARF3 ARPC4 ASS1 ATP1A1 ATP2A1 ATP5F1A ATP5F1B BUB3 C3 CALM2 CALML3 CAND1 CAPRIN1 CAPZA1 CAT CAVIN1 CBX3 CCT2 CCT3 CCT4 CCT6A CCT7 CCT8 CD5L CDK1 CFL1 CKB CKM CKMT2 CLTC CLU COPS3 CP CPS1 CSDE1 CSE1L CSRP1 CTSD DDX17 DDX19A DDX39B DDX3X DHX15 DHX9 DNAJA2 DOCK7 DPYSL2 DRG1 DSP DYNC1H1 EEF1A1 EEF1D EEF1G EEF2 EFTUD2 EIF2S1 EIF3A EIF3B EIF3C EIF3E EIF3F EIF3I EIF3L EIF3M EIF4A1 EIF4A3 EIF4G1 EIF5A ELAVL1 ENO1 ENO2 ENO3 EPRS1 ETFA EWSR1 EZR FASN FGA FGB FGG FKBP4 FLG2 FLNA FLNB FLNC FN1 FSCN1 FTL FUBP1 FUS G3BP1 GAPDH GC GFAP GFPT1 GLUD1 GPM6A H1-2 H2AC20 H2AC21 H2AZ2 H2BC3 H3-3A H3C1 H3C2 H4C1 HAL HDAC1 HDAC2 HMGB1 HNRNPA1 HNRNPA2B1 HNRNPA3 HNRNPAB HNRNPC HNRNPD HNRNPDL HNRNPF HNRNPH1 HNRNPK HNRNPL HNRNPM HNRNPU HP HPX HRG HSP90AA1 HSP90AB1 HSP90B1 HSPA1A HSPA1L HSPA4 HSPA4L HSPA5 HSPA8 HSPA9 HSPD1 HUWE1 ILF2 ILF3 IMPDH2 IPO5 IPO7 IPO9 ITIH2 ITIH4 JUP KIF5B KNG1 KPNB1 KRT1 KRT10 KRT13 KRT14 KRT16 KRT17 KRT19 KRT2 KRT31 KRT35 KRT36 KRT5 KRT6A KRT71 KRT72 KRT73 KRT75 KRT76 KRT77 KRT79 KRT8 KRT81 KRT82 KRT84 KRT85 LARS1 LASP1 LDB3 LDHA LDHB LMNA LOXHD1 LTF LUC7L2 MAT2A MATR3 MB MCM5 MDH1 MDH2 MSN MTHFD1 MYBPC2 MYH1 MYH3 MYH4 MYH6 MYH7 MYH8 MYH9 MYL1 MYL11 NACA NME2 NONO NPM1 NUCLEOLIN NUP93 P4HB PA2G4 PABPC1 PAFAH1B1 PCBP1 PCBP2 PCNA PDIA3 PFAS PFKM PFKP PGD PGK1 PGLYRP1 PHGDH PIGQ PKM PKP1 PLEC PLP1 PPIA PPIB PPP1CA PPP1CB PPP1CC PPP2CB PPP2R1A PRDX1 PRDX2 PRDX4 PSMA1 PSMA2 PSMA3 PSMA4 PSMA5 PSMA6 PSMA7 PSMB1 PSMB2 PSMB3 PSMB4 PSMB5 PSMC1 PSMC2 PSMC3 PSMC4 PSMC5 PSMC6 PSMD11 PSMD14 PSMD3 PSMD6 PTBP1 PYGM PZP RACK1 RARS1 RBBP4 RBBP7 RBM39 RBMX RDX RPL10 RPL11 RPL12 RPL14 RPL15 RPL18 RPL19 RPL22 RPL23 RPL23A RPL24 RPL3 RPL30 RPL31 RPL37A RPL4 RPL7A RPL8 RPL9 RPLP0 RPLP1 RPLP2 RPS10 RPS12 RPS14 RPS15A RPS16 RPS17 RPS18 RPS19 RPS2 RPS20 RPS25 RPS26 RPS27 RPS3 RPS4X RPS6 RPS7 RPS8 RPS9 RPSA RTCB RUVBL1 RUVBL2 S100A8 S100A9 SARNP SEC23B SERBP1 SERPINC1 SERPINH1 SET SF3B3 SFPQ SHMT2 SIK3 SLC1A1 SMCHD1 SND1 SNRNP200 SNRPD1 SNRPE SPTAN1 SRSF1 SRSF10 SRSF7 STRAP SYNCRIP TAGLN2 TARS1 TCP1 TGM1 THBS1 TKT TNNT3 TPI1 TPM1 TPM2 TPM3 TRIM28 TTN TTR TUBA1A TUBA1C TUBA4A TUBB TUBB2A TUBB3 TUBB4A TUBB4B TUBB6 UBA52 UGP2 VARS1 VCL VCP VIM VPS35 VTN WARS2 XPO1 YBX1 YBX3 YWHAB YWHAE YWHAG YWHAH YWHAQ YWHAZ
Column: JEV2-13-12398-s003.xlsx-ISF_EV_Core_proteins-Unnamed_2
Caption: revealed 436 proteins in EVISF present in at least 2 or more mice (Table **S1**)  Supporting Information  Click here for additional data file

Genes (28): CALM2 CAVIN1 CKMT2 FLNB H1-2 H2AC20 H2AC21 H2AZ2 H2BC3 H3-3A H3C1 H3C2 H4C1 HDAC1 HDAC2 HNRNPDL LDB3 LOXHD1 MYBPC2 MYH6 MYL11 PIGQ RACK1 RBBP7 SMCHD1 TNNT3 WARS2 YBX3
Column: JEV2-13-12398-s005.xlsx-45_unique_ISF_EV_Core_proteins-Unnamed_1
Caption: Venn diagrams (Figure 4e,f) resulted in 45 proteins unique to EVISF only (see Table **S2**)  Supporting Information  Click here for additional data file

Paper: PMC10774707
